Paper: PMC8987079
Gene lists read by software from the paper's tables and supplementary files (Rummagene). Names were converted to human gene symbols, whatever the organism studied; row order is not kept.

Column: 41467_2022_29514_MOESM12_ESM.xlsx-Supplementary_Data_9C-Unnamed_1
Caption: the proteins identified by DAPA-MS were histones or chromatin structure maintenance proteins (Supplementary Data **9**)  Supplementary Data 9
Genes (15): BCL6 BHLHE40 CTCF ERG FUS H2AZ1 KMT2A LMO2 MEIS1 NR4A1 POLR2A RUNX1 SPI1 TAL1 TBXT
